Paper: PMC12603272 (part 1 of 2)
Gene lists read by software from the paper's tables and supplementary files (Rummagene). Names were converted to human gene symbols, whatever the organism studied; row order is not kept.

Column: 41420_2025_2803_MOESM4_ESM.xlsx-6_hours_lfc-Upregulated_lfc
Genes (82): ABCC3, ACP7, ADGRG1, ANGPTL4, APLN, ARC, ASB2, BEST1, BHLHE40, BIRC2, BIRC3, C16orf46, CCL2, CCN1, CCND1, CD274, CDCP1, CDKN1A, CH25H, CLCF1, CORO2B, CSF1, CYTH4, DLX2, DUSP6, EDN2, ELFN2, EPHA2, ERRFI1, ETV4, ETV5, FGD2, FGF1, FOSL1, GPR3, HIVEP2, HRH1, IER3, IGFBP3, IRAK2, IVL, JUN, KRT16, KRTAP2-3, KRTAP2-4, LIF, MAFF, MDFI, MMP9, MYBPH, NDRG1, NIPAL1, NR4A1, NTSR1, P2RX5, PCDH12, PDCD1LG2, PDGFB, PHLDA2, PLAU, PLAUR, PMEPA1, POU2F3, PRAG1, RAB7B, RASSF10, RBM24, ROBO4, S100A2, SERPINE1, SMAD7, SMURF2, SOX9, SPOCD1, SPRY4, SV2B, TGM2, TMEM158, TNFRSF12A, TRAF1, ZNF365, ZNF697

Column: 41420_2025_2803_MOESM4_ESM.xlsx-6_hours_lfc-Downregulated_lfc
Genes (135): ABCA6, ADAMTS10, AK7, ALDH1L1, ANG, ATOSA, BBX, BMF, BMP5, BTBD8, CARD6, CARMIL3, CCNG2, CDC42EP5, CDKN1C, CDKN2C, CDKN2D, CFAP74, CIART, CMKLR2, CRB3, CREB3L3, DBP, DPF3, DPYSL5, DTX1, E2F8, EFNA1, EMCN, EPHA7, ERBB3, FAXDC2, FIGNL2, FOXN4, FOXO4, FOXP1, FOXP2, FRAT1, FRMD4B, FRMD5, GABRQ, GDPD1, GEM, GNAO1, GRID2IP, GUCY1A1, H1-0, HES7, HFE, HOXD8, HTR6, IGLON5, IQCN, ITGA2B, KCNA2, KCNAB2, KCNJ11, KCNJ4, KCTD19, KIAA0513, KLC3, KLF15, KLHL24, KRT222, LDHD, LGR4, LMNTD2, LMOD1, LRRC17, LURAP1L, LYPD6, MAP2K6, MAT1A, MISP3, MITF, MPZL2, MT-CO2, MT-CO3, MT-CYB, MT-ND1, MT-ND2, MT-ND6, MUC5B, MXD3, MYO15A, MYT1, NFATC4, NIPSNAP3B, NOTCH3, NOVA2, NOX5, NOXA1, NRG4, OTX1, PAK3, PAQR8, PCDHB11, PDGFRA, PLA2G3, PLCD4, PLCH1, PNRC1, PRODH, PRPH, RAB9B, RARB, RASA4, RASSF2, RBM47, RGMA, RIMBP2, RNF112, RNFT2, SCN4B, SH2D3C, SIAH3, SLC16A4, SLC4A10, SLC52A1, SRGAP3, SYT17, TJP3, TLCD3B, TMEM102, TMEM221, TMEM74, TMPRSS5, TP53INP1, TTC39A, WDR86, YPEL1, YPEL2, YPEL3, ZNF467, ZNF843

Column: 41420_2025_2803_MOESM4_ESM.xlsx-18_hours_lfc-Upregulated_lfc
Genes (795): ABCA10, ABCB6, ABCC3, ABLIM3, ACAP1, ACHE, ACOT4, ACOX2, ACP7, ADAD2, ADAMTS10, ADAMTS9, ADAMTSL4, ADAP1, ADCYAP1R1, ADGRD1, ADGRF3, ADGRG1, ADGRG5, ADM2, ADRA2B, ADTRP, AFAP1L2, AGFG2, AIF1L, AKNA, ALDH1A2, ALDH1L2, ALDH2, ALDH3B1, ALOX12B, ALOX5AP, ALOXE3, ALS2CL, AMPD3, AMZ1, ANGPTL4, ANK1, ANKRD18A, ANKRD22, ANKRD24, ANKRD34A, ANO1, ANO7, ANPEP, APC2, AQP3, ARC, ARHGAP30, ARHGAP9, ARHGEF16, ARHGEF2, ARID3A, ARID5A, ARSI, ARTN, ASB2, ASGR1, ASNS, ASS1, ATF3, ATG9B, ATOSB, ATP1B2, ATP2B2, B3GNT7, B4GALNT3, BAAT, BATF2, BATF3, BBC3, BCAT1, BCL11B, BCL3, BEST1, BHLHA15, BHLHE40, BIK, BLACAT1, BMAL1, BMP8A, BNC1, BRSK1, C11orf86, C11orf96, C19orf85, C1QTNF1, C1orf162, C2CD2L, C3, C7orf57, C8G, CA11, CA3, CABP1, CACNA1C, CACNG2, CACNG8, CALML6, CAMK2B, CAMK2N1, CARMIL2, CARNS1, CARS1, CASTOR1, CATSPERG, CATSPERZ, CBS, CCDC174, CCDC184, CCDC197, CCDC200, CCDC59, CCDC62, CCDC88B, CCDC9B, CCL20, CCND1, CCRL2, CD22, CD248, CD300C, CD33, CD68, CD79B, CDC42BPG, CDC42EP1, CDCP1, CDHR2, CDIPT, CDKN1A, CEACAM19, CEBPA, CEBPB, CEBPG, CEND1, CFAP46, CFAP96, CGB1, CGB3, CGB5, CGB7, CGB8, CH25H, CHAC1, CHRNB4, CIMAP1B, CIMAP1D, CISH, CLBA1, CLCF1, CLCNKA, CLDN6, CLDN7, CLDN9, CLGN, CNN1, COL12A1, COL13A1, COL16A1, COL27A1, COL9A3, COPZ2, CORO1A, CORO2B, COXFA4L2, CPEB1, CRABP1, CRABP2, CRB2, CRB3, CRISPLD2, CRLF1, CRYBG2, CSF1R, CSF2, CSRNP1, CTSE, CTSL, CYB561D2, CYGB, CYLD, CYP1A1, CYP2S1, CYP46A1, CYTH4, DAB2, DACT1, DBNDD1, DDIT3, DDIT4, DDN, DENND1C, DENND3, DEPP1, DHDH, DLX2, DLX3, DMBT1, DMTN, DNASE2, DPH1, DRAXIN, DRC3, DUSP1, DUSP4, DUSP5, DUSP6, DUSP8, EBI3, EDN2, EFNA3, EIF4EBP1, ELFN2, EML6, EN2, ENO3, EPAS1, EPS8L1, EPS8L2, ERBB3, ERFL, ERICH2, ERRFI1, ESAM, ESPN, ESPNL, ESRP1, ETV1, ETV4, ETV5, EVPLL, EXOC3L4, F2RL1, FAM131C, FAM167A, FAM167B, FAM222A, FAM241A, FAM43A, FAM90A1, FBLL1, FBLN5, FCRLA, FCRLB, FGD2, FGF1, FGF11, FGF19, FGF21, FGFRL1, FLNC, FOS, FOSL1, FOXA3, FOXC1, FOXC2, FOXD4L5, FOXJ1, FSTL3, FUT1, FYN, GADD45G, GAL3ST4, GALNT6, GARS1, GASK1A, GATA3, GCNT1, GDF15, GFI1, GFRA3, GIPR, GJB3, GJB6, GLB1L3, GMFG, GNG8, GPR132, GPR3, GPRC5A, GPSM3, GPT2, GRB10, GRB7, GRIN1, GRIN2D, GRM4, HAP1, HAPLN2, HAPLN3, HBEGF, HCRTR1, HES2, HES6, HES7, HID1, HKDC1, HMGA1, HMOX1, HNF4A, HOXA11, HOXB9, HOXC11, HOXC5, HOXC8, HOXC9, HOXD3, HOXD4, HPCAL4, HRK, HSD11B2, HSPB8, HTD2, HTR1D, HVCN1, IER3, IGDCC4, IGFN1, IL11, IL21R, IL2RB, IL32, IL3RA, IL6R, INAVA, INHBE, INKA2, INPP5K, INSRR, IQANK1, IRAK2, IRX4, IRX6, ISCU, ISM2, ITGAX, ITGB2, ITGB3, IVL, IZUMO1, IZUMO4, JPH4, JUNB, KATNB1, KBTBD8, KCNA7, KCND1, KCNG1, KCNK15, KCNN4, KCNQ4, KCTD15, KDM7A, KHK, KIAA1755, KIF1A, KIF21B, KIF6, KISS1R, KLC4, KLF4, KLHDC7B, KLRG2, KRT15, KRT16, KRT18, KRT34, KRT7, KRT80, KRT81, KRT83, KRT86, KRTAP3-2, KRTAP4-8, LAMP3, LARP6, LAT2, LCNL1, LETM2, LFNG, LGI4, LGR6, LIF, LILRA6, LILRB3, LILRB5, LINGO1, LMO1, LMO2, LPL, LRATD2, LRRC15, LRRC2, LRRC32, LST1, LTBP3, LY6G5C, LYSMD1, MAB21L4, MACROD2, MADCAM1, MAFA, MAFF, MAFG, MAFK, MAP1LC3B, MAP3K5, MAPK13, MAPK15, MATN1, MATN3, MB, MCAM, MDFI, MEF2B, MEF2D, MEI1, MFNG, MFSD2A, MGAT3, MGLL, MICALL1, MISP, MKNK2, MMP19, MMP25, MMP28, MMP9, MMRN2, MNX1, MOAP1, MOCOS, MORN3, MPL, MPV17L, MR1, MSI1, MTHFD2, MUC5B, MXD1, MXRA8, MYBPH, MYEOV, MYH16, MYL11, MYO15A, MYO5B, MYORG, MYOZ3, MYRF, NATD1, NCCRP1, NCR3LG1, NDRG1, NDUFAF1, NECAB2, NEIL1, NEK8, NEU1, NEURL3, NFILZ, NGEF, NGF, NGFR, NHLH1, NIBAN1, NIPAL1, NIPAL3, NKX6-1, NLRP1, NLRP3, NMUR1, NPHS1, NPTX1, NR1D1, NR4A1, NRARP, NTF4, NTRK1, NTSR1, NUPR1, NXPH4, NYAP1, OAF, OCIAD2, ODAD4, OPLAH, OR1F1, OSBPL6, OSBPL7, OSR1, OTOF, OTOP2, OVGP1, OXCT2, P2RX5, PACRG, PADI1, PAK6, PARD6A, PARM1, PAX1, PCBP4, PCDH12, PCK2, PDCD4, PDE2A, PDGFB, PDGFRB, PDIA2, PDZD7, PEAR1, PGF, PGPEP1, PHETA2, PHLDA2, PHLDA3, PHYHIP, PID1, PIP5KL1, PIRT, PITPNC1, PKP3, PLAU, PLAUR, PLEKHA6, PLEKHA7, PLEKHG1, PLEKHG5, PLEKHG6, PLIN5, PLK3, PLK5, PMAIP1, PMEPA1, PNMA3, PNPLA5, PNPLA7, POLD4, POU2F2, POU2F3, POU3F1, PPL, PPM1J, PPP1R15A, PRAG1, PRCD, PRKCD, PRPH, PRR35, PRRT4, PRSS23, PRSS3, PRSS36, PSAPL1, PSAT1, PSPH, PTGDS, PTGER1, PTGIR, PTH1R, PTK6, PTP4A3, PTPN6, PTPRH, PWWP2B, RAB33A, RAB37, RAB39B, RAPGEF3, RASAL1, RASD1, RASD2, RASGEF1A, RASGRP2, RASIP1, RASSF10, RASSF5, RBM24, RCOR2, RDH5, REM2, RFPL2, RGL2, RGS11, RGS16, RHD, RHOV, RIMBP3, RIMBP3B, RIMBP3C, RIN3, RNF223, RNF41, ROBO3, ROBO4, ROM1, RPS6KA2, RPS6KL1, RRAD, RTN4RL2, RUBCNL, S100A2, S100A3, S100A5, S100P, SACK1H, SAMD10, SAMD14, SARS1, SAXO2, SBSN, SCARF1, SCN4A, SEC14L5, SELENOV, SERPINA1, SERPINA3, SERPINB8, SERPINE1, SERPINE2, SESN2, SFN, SH2D2A, SH3TC2, SHANK1, SHBG, SHH, SHISA7, SIGLEC1, SIX2, SLC13A5, SLC16A3, SLC17A7, SLC1A4, SLC1A5, SLC22A15, SLC25A20, SLC25A41, SLC25A45, SLC25A47, SLC29A3, SLC30A2, SLC30A3, SLC37A1, SLC37A2, SLC38A3, SLC3A2, SLC43A1, SLC45A3, SLC4A3, SLC5A4, SLC6A12, SLC6A20, SLC7A5, SLC7A7, SLC8B1, SLCO2A1, SLFN5, SMAD7, SMIM45, SMIM5, SMOX, SMTNL2, SNAI1, SNAP23, SNCG, SOWAHD, SPEF1, SPINT1, SPINT2, SPNS3, SPOCD1, SPRED3, SPRY4, SPX, SQOR, SQSTM1, SRCIN1, SRMS, SRRM5, SSTR2, STAP2, STC1, STC2, STOML1, STRA6, STRC, SUSD3, SV2B, SYNE3, SYNGR3, SYT12, SYT5, SYTL1, TAMALIN, TBC1D2, TBKBP1, TBX21, TFAP2C, TFCP2L1, TFEB, TGIF2, TGM2, TH, THBD, TIMP4, TIPE3, TLCD1, TLE6, TM6SF1, TMC8, TMEM150A, TMEM151A, TMEM158, TMEM184A, TMEM267, TMEM268, TMEM278, TMEM40, TMEM74B, TMIE, TNF, TNFAIP2, TNFRSF10B, TNFRSF25, TNFRSF4, TNFSF13, TNNI3, TOGARAM2, TPH1, TPMT, TPPP3, TRAF1, TRIB3, TRIM46, TRIP6, TRMT1, TRNP1, TRPM8, TRPV2, TRPV6, TSC22D3, TSLP, TTBK1, TTC39A, TUBA4A, TUBA8, TUBE1, UAP1L1, ULBP1, ULBP2, UNC13D, UNC5B, UNCX, UPP1, USHBP1, VASN, VAX1, VDR, VEGFA, VGF, VLDLR, VPREB3, VWCE, WARS1, WDR45, WFDC3, WNK4, WNT11, WNT8B, WNT9A, XNDC1N, YPEL3, ZC2HC1C, ZDHHC22, ZFP36, ZG16B, ZHX2, ZNF213, ZNF331, ZNF362, ZNF365, ZNF385C, ZNF41, ZNF425, ZNF469, ZNF528, ZNF697, ZNF747, ZNF763, ZNF77, ZNF783, ZNF853

Column: 41420_2025_2803_MOESM4_ESM.xlsx-18_hours_lfc-Downregulated_ifc
Genes (440): ABCA6, ABCA8, ABCC2, ADD3, ADGRG6, ADGRL2, AKR1C1, AKR1C3, AKR1E2, ALDH1A1, ALDH8A1, ALG10, ALG10B, AMPH, ANKRD50, ANLN, ANXA1, APOL6, ARAP2, ARHGAP25, ARHGAP28, ARHGAP6, ARHGEF26, ARID2, ARSJ, ASAH2, ASAH2B, ASB4, ATL1, ATP10D, ATP7B, ATP8B1, BACH2, BBS10, BBS9, BCHE, BCO2, BMP5, BNC2, BORA, BRICD5, BTN3A1, BTN3A2, C1GALT1C1L, C1QTNF2, C4orf33, CA8, CACNG4, CADPS2, CAPS2, CARD6, CARD8, CASP10, CATSPERQ, CAVIN2, CBLB, CCDC148, CCDC149, CCDC167, CCDC68, CCDC73, CCL5, CCNB3, CCNE2, CDH1, CDH18, CDHR1, CDKL5, CDKN2B, CDKN2C, CDON, CENPA, CENPE, CEP126, CEP162, CHD9, CHST4, CIMIP5, CIP2A, CLDN12, CLEC2B, CMYA5, COBLL1, COG6, COL1A2, COL21A1, COL3A1, COL5A2, COXFA4L3, CP, CPA4, CPS1, CRYZ, CTSO, CTSS, CXCL2, CXCL3, CXCL8, DACH1, DCLK3, DDIT4L, DDX60, DDX60L, DEMA1, DHFR2, DHRS7, DIPK1A, DKK1, DKK2, DLGAP5, DMD, DMRTA1, DNAH12, DNAH7, DNAJB4, DNAJC12, DNM3, DPYD, DTNA, DTWD2, DTX3L, E2F7, E2F8, EEIG2, EGF, ELF1, EMCN, EPGN, EPHA7, ERLEC1, ERV3-1, ETAA1, FADS2, FAM13A, FAM169A, FAP, FASN, FAT4, FBLN7, FBXL5, FBXO36, FBXO5, FGD6, FGF5, FIG4, FIGN, FOXP2, FPGT, FRMD6, FRRS1, FRZB, FUBP1, GALNT4, GASK1B, GBP1, GBP3, GBP4, GCA, GCG, GEM, GIMAP2, GJA1, GLCCI1, GLRB, GNG11, GNGT1, GPR35, GPR83, GPX8, GUCY1A1, H1-0, H1-2, H1-4, H2BC5, H2BC6, H4C11, HAS2, HAVCR1, HCN1, HDAC9, HELZ2, HERC6, HFE, HFM1, HGFAC, HLA-DMB, HMX2, HSPE1-MOB4, IFFO1, IFI44, IFI44L, IFIH1, IFIT1, IFIT3, IFNE, IFTAP, IL1RAPL1, IL24, INSIG1, KCNB1, KCNC1, KCTD8, KDM4D, KIF20A, KLF17, KLF2, KLHL4, KRT222, KRT23, KRTCAP3, LAMA2, LANCL1, LDLR, LGALS9, LGR4, LMCD1, LMNB1, LMNTD2, LMO7, LNPK, LPAR1, LRIG1, LRIG3, LRP1B, LRRC17, LRRN3, LSMEM1, LYPD6, MAML2, MAP2, MAP2K6, MAP9, MAPK10, MATCAP2, MCOLN3, MCTP1, MED12L, MEIS1, METTL14, METTL18, MLLT3, MMP16, MMP23B, MRO, MT-ATP6, MT-ATP8, MT-CO1, MT-CO2, MT-CO3, MT-CYB, MT-ND1, MT-ND2, MT-ND3, MT-ND4, MT-ND4L, MT-ND5, MT-ND6, MUSK, MX2, MXD3, MXRA5, MYBL1, MYOM2, MYPN, NAV3, NCAM2, NDNF, NEK10, NIPSNAP3B, NMI, NMU, NPAS4, NR2F1, NRG1, NRG4, NRP1, NUDT12, NXPE3, OAS1, OAS2, OR4N2, OTOA, PAG1, PAK3, PARP9, PBX1, PCDH10, PCDH15, PCDHB10, PCDHB11, PCDHB12, PCDHB14, PCDHB2, PCDHB4, PCDHB9, PCDHGA10, PCDHGA11, PCDHGA12, PCDHGA9, PCDHGB2, PCDHGB6, PCDHGB7, PDE10A, PDE3A, PDGFC, PDGFRA, PDK4, PECR, PEG10, PGAP1, PGBD5, PITX2, PLA2G3, PLBD1, PLCD4, PLCXD2, PLEKHG4B, PLPP1, PMFBP1, PPARG, PPP1R9A, PRDM5, PRKG1, PRKN, PRRG4, PRUNE2, PTBP2, PTGER4, PTPRN2, PTPRQ, RAD21L1, RADX, RAG1, RARB, RASA1, RBM43, RBM44, RBM47, RBMS3, RDM1, RGS4, RIGI, RNASEL, RNF103-CHMP3, RNF128, RSAD2, RTP4, RUNX1T1, SACS, SAMD13, SAMD9, SAMD9L, SAMTOR, SANBR, SEMA3A, SESN3, SESTD1, SHISA3, SHLD3, SLC10A4, SLC16A4, SLC1A1, SLC25A40, SLC39A10, SLC44A1, SLC4A5, SLC9A9, SLCO5A1, SLITRK5, SMIM10L2A, SMIM30, SMTN, SPAG17, SPATA7, SPC25, SRGAP3, SS18, STARD13, STARD4, STAT1, STING1, STK17B, STON1, SUPT20H, TAS1R3, TBC1D32, TCF4, TCP10L, TDRD7, TECTA, TFPI, TGFBR3, THSD1, TIAM2, TICAM2, TLCD4, TLE4, TLR3, TM4SF1, TM4SF18, TMEM35B, TMEM45A, TMT1A, TNFRSF19, TNFSF10, TP63, TRANK1, TRIM21, TRIM22, TRIM34, TRIQK, TSC22D2, TWIST1, UFL1, UNC5A, VANGL1, VEGFC, WDR72, WNT5A, XRCC4, ZBED8, ZCCHC12, ZCCHC2, ZFHX4, ZIC1, ZNF100, ZNF117, ZNF217, ZNF248, ZNF254, ZNF431, ZNF559-ZNF177, ZNF585A, ZNF585B, ZNF608, ZNF658, ZNF680, ZNF681, ZNF708, ZSCAN23

Column: 41420_2025_2803_MOESM9_ESM.xlsx-6hrs_fc-UP_U6XvsUC_lfc
Genes (45): AKAP12, ALPK2, AMIGO2, ANGPTL4, ANKRD1, BCL2A1, BEST1, BIRC2, BIRC3, BMP6, EID3, G0S2, GPR68, IGFBP3, IL11, INHBA, KITLG, KRTAP2-1, KRTAP2-2, KRTAP2-3, KRTAP2-4, MMP3, MT1X, NLRP3, NOG, OR14K1, PDCD1LG2, PLXNA2, POLR1G, RELB, RGS16, SCG5, SERPINB2, SERPINE1, SGK1, SKIL, SLC28A3, SLC7A5, SMAD7, SSTR1, STC1, TGM2, TMEM217, TRAF1, TRPM2

Column: 41420_2025_2803_MOESM9_ESM.xlsx-6hrs_fc-DN_U6XvsUC_lfc
Genes (71): ABCB5, ADGRF1, AGMO, AIM2, ARHGEF3, ARTN, BMP5, BRINP3, CA9, CALCRL, CAPS, CAVIN2, CCDC102B, CCNG2, CDH9, CDKN2B, CHRM2, CLDN7, COL3A1, COLEC12, DENND2A, DEPP1, DHRS3, ELAVL2, ERBB4, EVI2B, EYA1, F11R, FAM167B, GIMAP2, HGF, IFIT1, MACC1, MT-ATP6, MT-ATP8, MT-CO3, MT-ND1, MT-ND2, MT-ND6, MXD3, NOXA1, NTNG2, OCLN, OLFML2B, OPRL1, PADI1, PCDH18, PLCD4, PNRC1, PPARGC1A, PRICKLE4, PROM2, RASSF9, RHPN1, RIMS3, SAMD13, SEMA3D, SERPINA3, SESN3, SHOC1, SLC14A1, SLC16A4, SLC2A12, SLC67A1, SOX15, TMEM119, TMT1A, TRANK1, UPK3BL1, VSIR, XKR3

Column: 41420_2025_2803_MOESM9_ESM.xlsx-18hrs_fc-UP_U18XvsUC_lfc
Genes (293): AARS1, ABCA10, ABLIM1, ACAP1, ACHE, ADAM11, ADAMTSL4, ADGRF3, ADGRG1, AIF1L, AKNA, ALDH1A3, ALDH1L2, ALOXE3, ALPK2, ALS2CL, AMIGO2, ANKFN1, ANKRD1, ANKRD24, ANKRD53, ANKRD6, ANXA8, ARHGEF2, ASB1, ASNS, ASS1, ATF3, BBC3, BCAN, BCAT1, BCL11A, BCL11B, BEST1, BEX2, BMAL1, BMP6, C11orf21, C1QTNF1, C1QTNF5, C7orf57, CACNA1G, CARS1, CBS, CCDC184, CCK, CDC42BPA, CDC42EP3, CEACAM19, CEBPB, CEBPG, CEND1, CFAP43, CHAC1, CLTCL1, CNN1, COL12A1, COL16A1, COL7A1, COXFA4L2, CTH, CUBN, CXCL2, DACT1, DAW1, DDIT3, DDIT4, DHRS2, DIPK1B, DMD, DPP4, DUSP10, DYNLT4, DYRK3, E2F7, ECM2, EDN1, EDNRA, ELAPOR1, ERICH2, ERN1, ETV5, FAM167A, FBLN1, FBLN2, FBLN5, FBXO32, FGF11, FLG, FMOD, FOSB, FUT1, G0S2, GABARAPL1, GADD45A, GAREM2, GARS1, GATA6, GCOM1, GDF15, GDNF, GPC2, GPR68, GPRC5B, GPT2, GRB10, GRIK5, GRIN2D, GSE1, GSTA4, GTF2A1, GTPBP2, GYPC, HECW2, HHAT, HIP1R, HMOX1, HOXB5, HOXB9, HOXC5, HOXD4, IFI30, IGF1R, IGFBP3, IL11, IL6, INAVA, INHBA, INHBE, ITGB3, JARID2, JDP2, JMY, KCNG1, KCNH1, KCNJ12, KDM7A, KIF26B, KLF15, KLF4, KLF7, KLHDC7B, KLHL24, KRT34, KRT81, LAMB3, LFNG, LMO4, LMTK3, LRATD2, LRRC15, LRRC46, LTBP2, MAFA, MAP2K6, MASP1, MATN3, MEIOSIN, MIA2, MMP9, MOCOS, MRAS, MSC, MSR1, MT1X, MTHFD2, MYRF, MYZAP, N4BP2, NATD1, NBPF4, NEGR1, NEURL2, NFATC2, NFIL3, NGF, NOG, NPAS1, NPAS2, NPIPA8, NRCAM, NTN4, NUPR1, OASL, OR14K1, PAK6, PANX2, PAPPA, PAPPA2, PCK2, PCYT1B, PDCD4, PDE2A, PEAR1, PGCKA1, PHGDH, PHLDB2, PID1, PKD1L2, PLAU, PLB1, PLCH1, PLIN1, PLXNA2, PMEPA1, POU2F3, PRKCZ, PRKG2, PSAT1, PSG1, PSG7, PTGS2, PXK, RCOR2, RENBP, RGS16, RIMKLA, RPS6KL1, RTL9, RTN4R, SALL4, SAMD14, SARS1, SBSN, SCG5, SERPINE1, SERPINE2, SESN2, SH3BGR, SKIL, SLC1A4, SLC28A3, SLC43A1, SLC6A9, SLC7A11, SLC7A5, SLC7A7, SLFN5, SMAD7, SNAI2, SORBS1, SPEF1, SPNS3, SPX, SQSTM1, SSTR1, ST6GALNAC3, STC2, STK33, SYNPO, SYTL1, TBC1D2, TCP11L2, TEK, TGFB2, TGFBI, TGM2, THRB, TMEM139, TMEM184A, TMEM217, TMEM268, TNFAIP2, TOGARAM2, TPBG, TRAPPC3L, TREML2, TRIB3, TRPM2, TRPV4, TRPV6, TSC22D3, TSLP, TUBE1, TUFT1, UCN2, ULBP1, UNC5B, UPP1, VASN, VCAM1, VLDLR, WARS1, XAF1, ZC2HC1C, ZHX2, ZNF362, ZNF385B, ZNF419, ZNF425, ZNF469, ZNF582, ZNF773

Column: 41420_2025_2803_MOESM9_ESM.xlsx-18hrs_fc-DN_U18XvsUC_lfc
Genes (214): ABCB5, ABHD14A-ACY1, ADAM32, ADGRF1, ADGRG6, ANGPT1, ANKRD22, ANLN, ANXA10, APLN, ARHGAP24, ARL14EPL, ATP8B1, B3GALT5, BANK1, BCL2A1, BMP5, BMPR1B, BRINP3, BTN3A2, C1QTNF2, C3AR1, CA9, CADM2, CALCRL, CAVIN2, CCDC102B, CCDC70, CDH18, CDH9, CDKN2C, CFH, CFHR1, CFI, CHRM2, CHST4, CNTN1, CNTN5, COL19A1, COL3A1, COL8A1, CPA3, CPA4, CREG2, CTNNA3, CTSC, DCDC2, DEMA1, DHRS9, DKK1, DSEL, E2F8, EFNB2, ELOVL6, ENAM, EPHA5, EPHA6, EPHX4, ERBB4, EREG, ESM1, EVI2A, EVI2B, EYA1, FAM24B, FBXO36, FGF1, FGF5, FHIP1A, FOXG1, FREM2, FRRS1, FSIP2, FST, FSTL5, FZD8, GASK1B, GBP1, GBP2, GBP4, GBP7, GPAT3, GPR65, GRPR, GUCY1B1, H1-2, H3C3, HAS2, HAS3, HERC6, HGF, HSD17B7, HSPA1A, HSPA1B, HSPA2, HSPA8, HSPH1, HTR1F, IFI44, IFI44L, IFNE, IL15, IL31RA, IL7R, INSIG1, IZUMO3, KCNE5, KCTD12, KIF20A, LMNB1, LMO7, LPAR1, LPAR6, LRP1B, LRRC17, LRRC38, LRRTM3, LUM, MAB21L1, MACROD2, MEOX2, MGAM, MINAR1, MT-ATP6, MT-ATP8, MT-CO1, MT-CO2, MT-CO3, MT-CYB, MT-ND1, MT-ND2, MT-ND3, MT-ND4, MT-ND4L, MT-ND5, MT-ND6, MYB, MYCT1, MYH15, MYLK2, MYPN, NEDD4L, NOVA1, NR2F2, NTNG2, OCLN, OOSP2, OTOGL, PCDH10, PCDH18, PCDHGA11, PCDHGB3, PCDHGB7, PCLO, PDE1C, PEDS1-UBE2V1, PEX5L, PIK3C2G, PKIA, PLA2G4A, PLAC1, PLCL2, PLPP3, PLPPR5, PRLR, PROM2, PRR16, PRSS12, PTGER4, PTPRQ, PTTG1IP2, RAB27B, RAB38, RAD21L1, RDM1, RGS13, RGS4, RGS7, RIMS2, ROBO2, S100G, SDK1, SELL, SEMA3D, SEMA3E, SFRP1, SLC16A4, SLC26A4, SMTN, SOCS3, SPACDR, SPANXA1, SPANXA2, ST20-MTHFS, ST6GALNAC5, STX11, SV2B, TLL1, TM4SF1, TMEM156, TMEM171, TMEM35B, TMEM71, TNFSF10, TOX, TRPC4, TRPV2, TSPAN1, VNN1, WNT5B, XDH, XRCC4, ZNF385D, ZSWIM5

Column: 41420_2025_2803_MOESM14_ESM.xlsx-Sheet1-Unnamed_2
Genes (369): ABCA6, ABCA8, ABCC2, ADD3, ADGRL2, AKR1C1, AKR1C3, AKR1E2, ALDH1A1, ALDH8A1, ALG10, ALG10B, AMPH, ANKRD50, ANXA1, APOL6, ARAP2, ARHGAP25, ARHGAP28, ARHGAP6, ARHGEF26, ARID2, ARSJ, ASAH2, ASAH2B, ASB4, ATL1, ATP10D, ATP7B, BACH2, BBS10, BBS9, BCHE, BCO2, BNC2, BORA, BRICD5, BTN3A1, C1GALT1C1L, C4orf33, CA8, CACNG4, CADPS2, CAPS2, CARD6, CARD8, CASP10, CATSPERQ, CBLB, CCDC148, CCDC149, CCDC167, CCDC68, CCDC73, CCL5, CCNB3, CCNE2, CDH1, CDHR1, CDKL5, CDON, CENPA, CENPE, CEP126, CEP162, CHD9, CIMIP5, CIP2A, CLDN12, CLEC2B, CMYA5, COBLL1, COG6, COL1A2, COL21A1, COL5A2, COXFA4L3, CP, CPS1, CRYZ, CTSO, CTSS, CXCL2, CXCL3, CXCL8, DACH1, DCLK3, DDIT4L, DDX60, DDX60L, DHFR2, DHRS7, DIPK1A, DKK2, DLGAP5, DMD, DMRTA1, DNAH12, DNAH7, DNAJB4, DNAJC12, DNM3, DPYD, DTNA, DTWD2, DTX3L, E2F7, EEIG2, EGF, ELF1, EMCN, EPGN, EPHA7, ERLEC1, ERV3-1, ETAA1, FADS2, FAM13A, FAM169A, FAP, FASN, FAT4, FBLN7, FBXL5, FBXO5, FGD6, FIG4, FIGN, FOXP2, FPGT, FRMD6, FRZB, FUBP1, GALNT4, GBP3, GCA, GCG, GEM, GJA1, GLCCI1, GLRB, GNG11, GNGT1, GPR35, GPR83, GPX8, GUCY1A1, H1-0, H1-4, H2BC5, H2BC6, H4C11, HAVCR1, HCN1, HDAC9, HELZ2, HFE, HFM1, HGFAC, HLA-DMB, HMX2, HSPE1-MOB4, IFFO1, IFIH1, IFIT3, IFTAP, IL1RAPL1, IL24, KCNB1, KCNC1, KCTD8, KDM4D, KLF17, KLF2, KLHL4, KRT222, KRT23, KRTCAP3, LAMA2, LANCL1, LDLR, LGALS9, LGR4, LMCD1, LMNTD2, LNPK, LRIG1, LRIG3, LRRN3, LSMEM1, LYPD6, MAML2, MAP2, MAP2K6, MAP9, MAPK10, MATCAP2, MCOLN3, MCTP1, MED12L, MEIS1, METTL14, METTL18, MLLT3, MMP16, MMP23B, MRO, MUSK, MX2, MXRA5, MYBL1, MYOM2, NAV3, NCAM2, NDNF, NEK10, NIPSNAP3B, NMI, NMU, NPAS4, NR2F1, NRG1, NRG4, NRP1, NUDT12, NXPE3, OAS1, OAS2, OR4N2, OTOA, PAG1, PAK3, PARP9, PBX1, PCDH15, PCDHB10, PCDHB11, PCDHB12, PCDHB14, PCDHB2, PCDHB4, PCDHB9, PCDHGA10, PCDHGA12, PCDHGA9, PCDHGB2, PCDHGB6, PDE10A, PDE3A, PDGFC, PDGFRA, PDK4, PECR, PEG10, PGAP1, PGBD5, PITX2, PLA2G3, PLBD1, PLCXD2, PLEKHG4B, PLPP1, PMFBP1, PPARG, PPP1R9A, PRDM5, PRKG1, PRKN, PRRG4, PRUNE2, PTBP2, PTPRN2, RADX, RAG1, RARB, RASA1, RBM43, RBM44, RBM47, RBMS3, RIGI, RNASEL, RNF103-CHMP3, RNF128, RSAD2, RTP4, RUNX1T1, SACS, SAMD9, SAMD9L, SAMTOR, SANBR, SEMA3A, SESTD1, SHISA3, SHLD3, SLC10A4, SLC1A1, SLC25A40, SLC39A10, SLC44A1, SLC4A5, SLC9A9, SLCO5A1, SLITRK5, SMIM10L2A, SMIM30, SPAG17, SPATA7, SPC25, SRGAP3, SS18, STARD13, STARD4, STAT1, STING1, STK17B, STON1, SUPT20H, TAS1R3, TBC1D32, TCF4, TCP10L, TDRD7, TECTA, TFPI, TGFBR3, THSD1, TIAM2, TICAM2, TLCD4, TLE4, TLR3, TM4SF18, TMEM45A, TNFRSF19, TP63, TRIM21, TRIM22, TRIM34, TRIQK, TSC22D2, TWIST1, UFL1, UNC5A, VANGL1, VEGFC, WDR72, WNT5A, ZBED8, ZCCHC12, ZCCHC2, ZFHX4, ZIC1, ZNF100, ZNF117, ZNF217, ZNF248, ZNF254, ZNF431, ZNF559-ZNF177, ZNF585A, ZNF585B, ZNF608, ZNF658, ZNF680, ZNF681, ZNF708, ZSCAN23
